Paper: PMC6128477
Source: Rummagene, which extracts columns of genes from supplementary tables. Genes are given as human symbols even where the study used another organism, and not in the table's order.

Column: pone.0203351.s001.xlsx-Liver-Hepatocyte_Comparisons-Site
Caption: [20,21]. A list of all peptides monitored in the assay can be found in **S1 Table**  Histone peptides, sites and site modifications quantified through the multiple reaction monitoring (MRM) analysis.The three spreadsheets within this file provide the histone modifications monitored during the experiments reported in this manuscript. The designation “H3.1/3.2” in this and in S2–S5 Tables reflect the fact that this peptide is present in both histones, so our analysis cannot differentiate between the two.(XLSX)  Click here for additional data file
Genes (10): KRT79, KRT5, KRT14, KRT20, KRT16, KRT23, KRT9, KRT27, KRT36, KRT18

Column: pone.0203351.s001.xlsx-Ad_Hep_Fresh_and_Cultured-Site
Genes (11): KRT18, KRT79, KRT14, KRT36, KRT20, KRT23, KRT4, KRT16, KRT9, KRT27, KRT5
